Gene lists read by software from the paper's tables and supplementary files (Rummagene). Names were converted to human gene symbols, whatever the organism studied; row order is not kept.

Genes (415): AAMDC, ABCA6, ABCA9, ACVR1B, ADAMTS9, ADGRB3, ADGRG2, ADM, AGTRAP, AIP, ANPEP, APH1A, APLP2, AQP3, ARB2A, ARHGAP22, ARHGAP24, ARID1B, ARID5B, ARL6IP5, ARMC10, ATP11C, ATP1A1, ATP2B1, ATP2B4, ATRAID, AVIL, BACH1, BCAS3, BCL2L11, BCL6, BCR, BNC2, BRI3, BSG, C1GALT1, C1R, C1RL, C2CD4B, CA12, CACNA1C, CAMK1D, CAMK2D, CAMSAP2, CANX, CARD6, CARMIL1, CBLB, CBX7, CCDC146, CCDC71L, CCDC85A, CCND3, CD164, CD59, CD63, CD68, CDK14, CDYL2, CEBPB, CEBPD, CEP85L, CFD, CFH, CHGB, CHPT1, CHRM3, CHST11, CHST15, CHSY1, CKAP4, CLMP, CLU, CNTLN, COL24A1, COPS8, COXFA4L2, CP, CPD, CPE, CPEB2, CPVL, CSGALNACT1, CST3, CTNNB1, CTSB, CTSL, CUX1, DCAF6, DEFB1, DHRS7, DISC1, DIXDC1, DMXL2, DNAH11, DNAJB9, DNASE2, DNER, DPYD, DUSP1, DUSP6, EDIL3, EEF1A1, EEF1D, EEF2, EFNA5, EGLN3, EGR1, EIF3F, EIF3G, ELK3, ELL2, ELOB, EMP3, EPAS1, ERCC4, ERMP1, ERN1, EVA1C, F2R, F2RL1, F5, FAM89B, FAT3, FBN1, FBXL13, FKBP5, FLOT2, FLVCR2, FN1, FNDC3B, FOXO3, FOXP1, FTH1, FTO, FYB1, GAA, GAB2, GADD45B, GALNT2, GAREM1, GATAD2B, GCNA, GJA1, GK5, GLDN, GLRX, GNAQ, GPC6, GPX4, GRN, HAS2, HAVCR1, HBP1, HEG1, HIF1A, HIP1, HIPK2, HIPK3, HMGA2, HNMT, HNRNPU, HPS3, HSPBAP1, HTRA1, IFI16, IFITM2, IFITM3, IGBP1, IGF1R, IGFBP1, IGFBP3, IGFBP7, IGSF9B, IMMP2L, INSC, IRAK3, IRS2, IRX3, ITGA9, ITGB5, ITGB8, ITGBL1, ITM2B, KCNQ3, KCNQ5, KCNT2, KCTD12, KIAA0825, KIRREL1, KLF4, KLF9, KLHL2, KLHL24, KYNU, LAMB1, LAMP1, LAMTOR1, LAPTM4A, LDLRAD3, LDLRAD4, LGALS3BP, LHFPL2, LINGO2, LIX1L, LMNTD1, LONRF1, LOX, LPAR1, LRP1, LRP1B, LTBP1, LTBP2, LXN, MAFB, MAGI2, MAN1A1, MAN2A1, MAP3K8, MCL1, MED13L, MEIS1, MGP, MGST1, MRTFB, MT2A, MTR, NAMPT, NAPG, NAV3, NDUFB7, NEK11, NENF, NFIC, NFIL3, NFKBIZ, NKX2-2, NLGN1, NNMT, NOP53, NOVA1, NPC2, NR2F1, NR2F2, NRP1, NTN4, NUPR1, ONECUT2, OSBPL6, OSMR, PAG1, PBX1, PBXIP1, PCBP3, PCDHB11, PCGF5, PCYOX1, PDCD4, PDE4DIP, PHF21A, PHLDA3, PID1, PIGT, PIK3R1, PIWIL4, PLA2R1, PLAT, PLCB4, PLCXD3, PLEKHG4B, PLIN2, PLOD2, PNRC1, PPP1R14C, PRICKLE2, PRKD1, PRNP, PROS1, PRR16, PRR5L, PRRX1, PSAP, PTK2B, PTMA, PTPN14, PTPRG, PTPRM, PXK, QKI, QTMAN, RAB13, RAB31, RACK1, RAPGEF4, RASSF8, RBMS1, RBP4, RCOR3, RERG, RGS17, RHOU, RIPOR2, RPGR, RUSC2, SAMD3, SDK1, SDK2, SELENOM, SELENOP, SERINC1, SERPINE2, SERTAD1, SESN1, SEZ6L2, SGMS1, SKI, SLC22A23, SLC25A37, SLC7A2, SLFN5, SLIT2, SLPI, SMIM14, SMIM3, SNAPC1, SNCA, SNED1, SNTB1, SOCS5, SOD2, SOD3, SORBS1, SORBS2, SOX5, SOX6, SPCS1, SPIDR, SPOCK1, SSBP2, SSR2, SSR4, STAG1, STARD13, STAT3, STPG2, STXBP5, SUMF1, SYBU, SYN1, SYNE2, SYPL1, TAF3, TBC1D16, TBX18, TENT5A, TFDP2, TFPI, TIAM2, TIMP1, TLL1, TMCO1, TMED10, TMEM164, TMEM200A, TMEM233, TMSB4X, TMTC1, TMTC4, TNFAIP8, TNFRSF11B, TNRC6C, TNS1, TNS3, TOMM20, TOX, TPT1, TRANK1, TRPS1, TSC22D3, TSHZ3, TSR3, TTC28, TXNIP, TYMP, TYRO3, UAP1, UBE2E1, UBXN1, UGT1A8, UMAD1, UNC5C, VAMP5, VCAN, VIM, VPS13C, WFDC10B, WWOX, XPR1, XYLT1, YIPF3, YPEL2, ZBTB16, ZBTB20, ZBTB37, ZBTB7C, ZCCHC14, ZEB2, ZFP36L1, ZG16B, ZHX3, ZNF407, ZNF608, ZNF90, ZNHIT1, ZPLD1
Column: can-25-1117_table_s3_suppst3.xlsx-3_ArchetypesGenes-Unnamed_7

Genes (164): ADAMTS6, AGMO, AGPAT2, AGR2, AGR3, ANGPTL1, ANGPTL4, APRT, ARK2C, B2M, BRI3, CALCRL, CALHM3, CCDC85A, CD55, CD63, CD70, CDH17, CDHR5, CDYL2, CEACAM6, CES2, CFL1, CIDEC, CLDN3, CLIC1, CLIC3, CLRN3, CLTB, COX4I1, COX5B, COX6C, COX7C, COXFA4, CPLX1, CRTAP, CTSE, CTSS, CUTA, CYBA, DAD1, DIXDC1, DNAJC4, ECM1, EDNRA, EEF1A1, EIF3K, ELOB, EPCAM, FAM177A1, FMO5, FOS, FSTL3, FXYD3, GCNT3, GPA33, GPM6B, GPT, GPX1, GSTO1, H3-3A, HES1, HSD17B2, ID1, INSC, ITGA9, ITM2C, JUNB, JUND, KRT16, KRT19, LAMTOR1, LFNG, LGALS3, LGALS4, LYZ, MALL, MCF2L2, MDK, MGST2, MGST3, MMP28, MMP3, MPST, MUC12, MUC13, MUC17, MUC3A, MUC5B, MYL12B, MYT1L, NENF, NHERF4, NOSTRIN, NQO1, NR1I2, NR4A1, OAS1, PBX1, PDGFB, PDZK1IP1, PLAC8, PLAT, PMVK, PRDX1, PRDX5, PSCA, PTGDS, RABAC1, RBP4, REG4, RIN2, RP1, S100A10, S100A11, S100A14, S100A16, S100A4, S100A6, SDR16C5, SELENBP1, SIAH2, SLC45A4, SLC9C1, SLPI, SOD1, SOD3, SPCS1, SPDYE16, SPDYE2, SPDYE5, SRP14, ST3GAL4, STEAP2, STK32A, SULT1C2, TAX1BP3, TENM4, TFF1, TFF2, TFF3, TM2D2, TMCO1, TMEM176B, TMEM92, TNFRSF18, TP53I3, TPT1, TSPAN1, TSPAN8, TSPO, TST, TTC22, TUBA4A, TXN, TXNIP, UBL5, UGT1A8, UPK1B, VSIG2, WHRN, ZBTB7B, ZNF90, ZNHIT1
Column: can-25-1117_table_s3_suppst3.xlsx-3_ArchetypesGenes-Unnamed_8

Genes (185): ABCA6, ABCA9, AKR1C1, ANGPT1, ANKH, APOE, ATF3, BCL6, BCOR, BGN, BIRC3, BIRC7, BNC2, BTG2, C1R, C7, CACNA1C, CALD1, CCDC39, CCL20, CDK18, CEBPB, CEBPD, CFAP69, CFH, CLU, CMKLR1, CNKSR3, CNN3, COL15A1, COL1A1, COL1A2, COL3A1, COL5A2, CPQ, CRYAB, CSGALNACT1, CYP4X1, DCN, DDIT4, DENND3, DIXDC1, DNAH11, DUSP1, EBF1, EGR1, EGR3, ELL2, ELOVL2, ENAH, ERN1, FADS3, FAM20A, FAP, FBLN1, FLT1, FN1, FTH1, G0S2, GAB2, GADD45B, GEM, GGT5, GJB2, GLRX, GOLGA7B, GPC6, GPX3, GRIK2, GXYLT2, HBG2, HHAT, HILPDA, HOPX, HSD11B1, HTRA3, ICAM1, IER3, IER5L, IFI44L, IFITM2, IFITM3, IL1R1, ISYNA1, ITGA10, JARID2, JUNB, KCNT2, KIAA1755, KIRREL1, KYNU, LNX1, LPAR1, LTBP3, MAGI2, MAP3K8, MEDAG, MEF2C, METRNL, MGP, MT1X, MT2A, MTSS1, MXRA5, N4BP2L1, NAMPT, NAV1, NEXN, NFIL3, NFKBIZ, NNMT, NOTCH3, NPAS3, NR4A1, NR4A2, NTNG1, NUP58, NUPR1, PANX1, PDE3A, PDE4DIP, PDGFD, PDGFRA, PDGFRB, PLCB1, PLCXD3, PLOD2, PLTP, PLXDC1, PPFIA2, PRICKLE2, PRKG1, PRR16, RANBP3L, RAPGEF4, RBMS3, RCAN1, RETREG1, RGS2, RHOQ, RIPOR2, ROBO3, SAA1, SCARA3, SERPINE1, SERTAD4, SFRP5, SLC2A3, SLC37A2, SLC39A14, SLIT2, SLITRK4, SMIM3, SNCG, SOD2, SORBS1, SORT1, SOX5, SOX6, SPRY1, SRGN, STAC2, STARD13, STMN3, SYNPO, SYT12, TCF4, THBS2, TIMP1, TMEM255B, TMEM45A, TNFRSF19, TRIM5, TRPS1, TSC22D3, TSHZ2, UAP1, UGP2, WTAP, ZBTB16, ZBTB7C, ZEB2, ZFP36, ZFP36L1, ZNF117
Column: can-25-1117_table_s3_suppst3.xlsx-3_ArchetypesGenes-Unnamed_9

Genes (28): ANGPTL1, ANKRD37, BLVRB, CDCA2, CFD, DDIT3, EFNA1, FAM153A, GRK3, H4C8, HERPUD1, HSPA5, KCNQ3, KIZ, LRP4, MAP1LC3B, MCF2L2, MMP3, P4HA3, PDK4, PLIN2, PNPLA8, RAB11A, RHPN2, RNASEL, SCML1, SLC4A4, SPDYE5
Column: can-25-1117_table_s3_suppst3.xlsx-3_ArchetypesGenes-Unnamed_10

Genes (1023): AACS, ABCA10, ABCA7, ABCB10, ABCC1, ABL1, ACACA, ACADM, ACAP3, ACAT2, ACER3, ACLY, ACSL3, ACSL4, ACSS2, ACYP1, ADAMTSL3, ADAT2, ADCY3, ADGRE5, ADGRL3, AFG2A, AGPAT4, AKR1A1, AKR1E2, ALKBH6, ALKBH8, ANK2, ANK3, ANKRD18A, ANKRD18B, ANKRD36B, ANKRD36C, ANLN, ANO1, ANO10, ANP32E, ANTXR2, ANXA5, AP2B1, AP3M2, APBA2, APOLD1, ARHGAP11A, ARHGAP11B, ARHGAP23, ARHGAP29, ARHGAP33, ARHGEF39, ARHGEF9, ARL4A, ARL4C, ARPC5, ARRB1, ASAP1, ASF1B, ASPM, ASPSCR1, ATAD2, ATAD3B, ATAD5, ATF4, ATG16L2, ATPSCKMT, ATXN7L3B, AURKA, AURKB, BARD1, BBOF1, BBOX1, BCAR3, BCL10, BIRC5, BLM, BMAL2, BMP6, BORA, BORCS5, BRCA1, BRCA2, BRI3BP, BRIP1, BTBD19, BTG1, BUB1, BUB1B, BUB3, C2CD3, C4BPB, CABIN1, CAPN15, CAPN2, CARD10, CARD11, CASP8AP2, CBFB, CBX3, CBX5, CCDC12, CCDC137, CCDC15, CCDC150, CCDC152, CCDC171, CCDC18, CCDC77, CCDC88C, CCHCR1, CCN1, CCNA2, CCNB1, CCNB2, CCNF, CCT3, CD44, CD99, CDC20, CDC25B, CDC25C, CDC37, CDC42BPA, CDC42EP2, CDC42EP3, CDC45, CDC6, CDC7, CDCA2, CDCA3, CDCA4, CDCA5, CDCA7, CDCA7L, CDCA8, CDCP1, CDH11, CDK1, CDK11B, CDK5RAP2, CDK6, CDKN2D, CDKN3, CEACAM6, CEBPG, CELF1, CENATAC, CENPA, CENPC, CENPE, CENPF, CENPI, CENPK, CENPM, CENPP, CENPQ, CENPT, CENPU, CENPW, CEP112, CEP128, CEP152, CEP170, CEP295, CEP43, CEP55, CEP97, CERK, CHAF1A, CHD5, CHEK1, CHEK2, CHN2, CHTF18, CIP2A, CIRBP, CIT, CKAP2, CKAP2L, CKAP5, CKS1B, CKS2, CLCF1, CLCN6, CLSPN, CLTA, CMSS1, CNN2, CNOT10, CNTLN, CNTRL, COA1, COG4, COL17A1, COL4A5, COL4A6, COL8A1, COMMD2, CREB3L1, CRISPLD2, CRPPA, CSMD2, CSNK1G2, CTCF, CTPS1, CUEDC1, CYB5B, CYCS, CYFIP1, DACH1, DAG1, DAP, DAP3, DBF4, DBF4B, DCAF15, DCAKD, DCBLD2, DCXR, DDAH1, DDB2, DDX10, DDX11, DDX39A, DDX5, DDX50, DEK, DENND1A, DEPDC1, DEPDC1B, DGCR8, DHCR24, DHCR7, DHRS9, DHX33, DHX35, DIAPH3, DKK1, DLG5, DLGAP5, DNA2, DNAJB1, DNAJC21, DNAJC9, DNMBP, DNMT1, DOCK10, DOCK4, DPM2, DPP4, DPP9, DPYSL3, DRAP1, DSCC1, DSN1, DTL, DUSP4, DYNC2I2, DZIP1, DZIP3, E2F7, E2F8, E4F1, ECHDC2, ECM1, ECT2, EDEM3, EEF2K, EEIG2, EFCAB7, EFHD2, EGFL7, EGFR, EHD4, EID2, EIF2AK2, ELK3, ELOVL5, ELOVL6, EMC9, EMP1, ENSA, ENTR1, EPB41L2, EPHA2, EPHA4, EPHB2, EPM2AIP1, EPN2, EPS15L1, ERI2, ESCO2, ESPL1, ETV1, ETV4, EXO1, EXOSC8, EZH2, FADS1, FADS2, FAF1, FAM107B, FAM111A, FAM111B, FAM174B, FANCA, FANCB, FANCD2, FANCI, FANCL, FARSB, FASN, FAT1, FBXL8, FBXO5, FCHSD2, FDFT1, FDPS, FERMT1, FEZ2, FIGN, FIGNL1, FILIP1L, FLI1, FLVCR1, FMN1, FOSL1, FOXA2, FOXL1, FOXM1, FOXRED1, FRMD3, FRMD4B, FSCN1, FSIP2, FSTL1, FUS, FUT8, G2E3, GALE, GALNT10, GALNT13, GALNT5, GALNT6, GAS2L3, GATAD2A, GDAP1, GFOD1, GFPT2, GGPS1, GGT7, GINS1, GINS4, GLI2, GMNN, GNE, GNPNAT1, GPAT3, GPR153, GPR180, GPSM2, GRAMD1B, GREB1L, GRK5, GSTT2B, GTF3C5, GTSE1, GUSB, H1-0, H1-1, H1-3, H1-4, H1-5, H2AC11, H2AZ1, H2AZ2, H3C2, H4C3, HADHA, HAT1, HAUS5, HDAC1, HDAC4, HELLS, HIVEP3, HJURP, HMG20B, HMGB2, HMGCR, HMGCS1, HMGN1, HMGN2, HMGN4, HMMR, HNF4A, HNRNPA2B1, HNRNPL, HP1BP3, HS6ST2, HSCB, HSD17B12, HSD17B7, HSPA12B, HSPA1A, HSPG2, HYLS1, IDE, IDI1, IER2, IFI27L1, IFRD2, IFT122, IGF2BP3, IKBIP, IKBKG, IL20RA, ILF3, INCENP, INPP5A, INPP5D, INSIG1, INVS, IPO9, IQGAP3, IRS1, ITGA6, ITGB3BP, ITGBL1, ITPK1, ITPR2, JAG1, JPT1, KALRN, KANK1, KAT2B, KCNC4, KCNQ5, KCTD15, KCTD6, KIAA0040, KIAA0586, KIAA1549L, KIAA1671, KIF11, KIF14, KIF15, KIF18A, KIF18B, KIF20B, KIF22, KIF23, KIF24, KIF2C, KIF4A, KIF7, KIFAP3, KIFC1, KLF4, KLHL22, KLHL42, KMT5A, KNL1, KNSTRN, KNTC1, KPNA2, KPNB1, KRI1, KYAT1, LARGE1, LBR, LDB2, LDLR, LDLRAD4, LETM2, LFNG, LIG1, LIMK2, LLGL2, LMF2, LMNA, LPAR3, LPIN1, LPIN2, LRIG1, LRP8, LRRC45, LRRFIP2, LRRK1, LSAMP, LSM5, LSS, LYPD6, LZTR1, MACF1, MAGI1, MAGOHB, MAML3, MAP3K10, MAP3K3, MAPK1, MAPKAP1, MAPKAPK3, MAST2, MASTL, MCM10, MCM3, MCM4, MCM5, MCM8, MCM9, ME1, ME3, MED15, MED21, MED27, MELK, MELTF, METAP1D, METTL3, MGAT5, MICAL2, MICAL3, MICALL2, MIIP, MIS18BP1, MKI67, MLEC, MLH1, MMAB, MMS22L, MND1, MOB3A, MORC4, MPDZ, MRI1, MRTFA, MSANTD2, MSANTD3, MSH2, MSI2, MSMO1, MSRB3, MSTO1, MTCL1, MTHFD2, MUS81, MUTYH, MVD, MVK, MYBL1, MYBL2, MYH15, MYH9, MYO18B, MYO19, MYO5C, NASP, NAT9, NAV3, NBEAL2, NCAPD2, NCAPD3, NCAPG, NCAPG2, NCAPH, NCAPH2, NCF2, NCLN, NCR3LG1, NDC80, NDE1, NDUFAF6, NDUFV1, NECTIN1, NEIL3, NF2, NFATC2IP, NGEF, NHERF2, NHLRC3, NHSL1, NIPSNAP1, NLGN1, NLRC5, NLRP1, NOC2L, NOD1, NOP56, NPAS2, NPC1, NRDC, NRG1, NRP2, NSD2, NSL1, NSUN6, NT5E, NTSR1, NUCLEOLIN, NUDC, NUF2, NUP107, NUP210, NUP42, NUP43, NUP85, NUSAP1, NXN, ODF2, ONECUT3, ORC1, ORC3, ORC6, OSBPL10, OSBPL3, OXCT1, P3H1, PAK1, PAM, PAPSS2, PARP1, PARP2, PARPBP, PARVB, PAX3, PAX8, PAXIP1, PBK, PBX3, PC, PCNX2, PCSK5, PCSK9, PCYT2, PDE3B, PDSS1, PEAR1, PECAM1, PER3, PGAM1, PGD, PGM2L1, PGP, PHACTR2, PHACTR4, PHF19, PHLDA1, PHLDB1, PHLPP2, PHTF1, PI16, PIF1, PITPNB, PKMYT1, PKN3, PLAA, PLB1, PLCE1, PLCG2, PLCXD1, PLEK2, PLEKHA6, PLEKHG5, PLEKHJ1, PLK1, PLK2, PLXNA2, PMP22, PMS1, PNKP, PNMA1, PNP, PNPLA3, PNPT1, PNRC2, POLA1, POLA2, POLD2, POLD3, POLE, POLE2, POLH, POLM, POLQ, PPM1F, PPP1R10, PPP2R2C, PPP6R2, PRC1, PRDM5, PRDM8, PRIM1, PRIM2, PRKDC, PROX1, PRPF38B, PRR11, PRR14L, PRRX1, PRSS3, PSMA1, PSMC3IP, PSMD14, PSME2, PSRC1, PTPDC1, PTPN18, PTPN3, PTPRG, PTPRJ, PTRH2, PTTG1, PUDP, PXN, QTRT1, R3HDM1, RAB3B, RABEPK, RABGGTB, RAC2, RACGAP1, RAD18, RAD23A, RAD51, RAD51AP1, RAD54B, RAD54L, RAD9A, RANBP1, RANGAP1, RASSF1, RBBP8, RBFOX2, RBL1, RBM23, RBMX, RCC1, RCCD1, RDH11, RECK, RECQL4, RERE, RFC3, RFC4, RFC5, RFWD3, RGS10, RGS3, RGS5, RIBC2, RNASEH2A, RNF168, RNF216, RNF34, ROR2, RPE65, RPH3AL, RRM1, RRM2, RRP36, RRP7A, RSRC1, RSRP1, RUMY2, RUMY4, RUSC1, S100PBP, SACK1D, SAMD13, SAMD5, SAMD9, SANBR, SAPCD2, SASS6, SAT1, SC5D, SCAI, SCLT1, SCML1, SDCCAG8, SEC16A, SELENOI, SELENOO, SERPIND1, SETBP1, SF3A2, SFI1, SFN, SFPQ, SFR1, SFXN5, SGO1, SGO2, SGSM3, SH2B3, SH3D19, SH3KBP1, SH3PXD2A, SH3RF3, SHMT1, SHROOM4, SIPA1L3, SIRAL2, SIRT6, SKA3, SKAP2, SKP2, SLC16A13, SLC16A9, SLC25A1, SLC25A24, SLC25A39, SLC25A40, SLC29A2, SLC2A6, SLC35E4, SLC35F3, SLC36A4, SLC37A1, SLC3A2, SLC43A3, SLC4A8, SLC71A1, SLC7A1, SLC7A11, SLC7A6, SLC9A2, SLCO3A1, SLF1, SLF2, SLFN13, SLFNL1, SMC1A, SMC4, SMC6, SMIM10L1, SMTN, SMYD4, SNX10, SNX21, SNX7, SOBP, SOX7, SPATS2, SPC25, SPDL1, SPICE1, SPRED1, SPRED2, SQLE, SREBF2, SRGAP2, SRGAP2B, SRM, SRR, SRSF10, SRSF2, SRSF7, SS18L2, SSBP3, ST3GAL2, ST3GAL3, ST3GAL4, ST3GAL6, ST6GALNAC1, ST6GALNAC3, STAC, STAMBPL1, STARD4, STIL, STIM1, STIM2, STK38L, STMN1, STRIP2, STXBP1, SUGP2, SULF2, SVIL, SYNE1, SYNJ2, SYTL1, SYTL4, TACC2, TACC3, TANGO6, TBC1D22A, TBC1D5, TBCD, TBX1, TBXAS1, TCF19, TCF3, TEAD1, TEAD4, TECPR1, TEK, TENT4A, TENT5C, TET1, TEX30, TFDP1, TGFBR2, TGFBR3, TIAM1, TICAM1, TICRR, TIMELESS, TIMM10B, TIMM17A, TIMM23B, TK1, TMA16, TMC5, TMC7, TMEM106A, TMEM106C, TMEM107, TMEM117, TMEM154, TMEM158, TMEM163, TMEM259, TMEM97, TMPO, TNIK, TNRC18, TNS4, TONSL, TOP2A, TOP3B, TOPBP1, TPX2, TRERF1, TRIM13, TRIM37, TRIM65, TRIM7, TRIOBP, TRMT1, TRMU, TROAP, TRPV4, TSEN15, TSEN2, TSEN54, TSPAN1, TSPAN5, TTC13, TTC28, TTF2, TTI1, TTK, TTLL7, TTYH3, TUBA1C, TUBB4B, TUBB6, TUBGCP6, TWIST1, TWIST2, TXNDC9, TXNRD2, UACA, UBE2C, UBE2E3, UBE2S, UBE2T, UBN1, UGGT2, UHRF1, UNK, UQCRFS1, USP1, USP31, USP33, USP48, VANGL1, VCP, VEGFC, VEPH1, VRK1, VRK2, WDHD1, WDR1, WDR62, WDR76, WDR89, WEE1, WLS, WSCD1, XBP1, XPNPEP3, XRCC2, XRCC3, XRCC4, YARS1, YJU2B, ZCCHC24, ZDHHC6, ZFPM2, ZFYVE9, ZGRF1, ZHX3, ZMIZ1, ZMYM1, ZNF107, ZNF215, ZNF267, ZNF300, ZNF302, ZNF398, ZNF430, ZNF431, ZNF440, ZNF584, ZNF69, ZNF710, ZNF718, ZNF724, ZNF738, ZNF860, ZNRF3, ZRANB3, ZWINT
Column: can-25-1117_table_s3_suppst3.xlsx-3_ArchetypesGenes-Unnamed_11

Genes (8): AZIN1, BAG3, DNAJA1, DUSP2, HSP90AA1, HSPD1, HSPH1, MAGI2
Column: can-25-1117_table_s3_suppst3.xlsx-3_ArchetypesGenes-Unnamed_12

Genes (315): ABLIM1, ACACA, ACSL1, ADAM28, ADGRA3, ADGRF1, AIG1, AKT2, ALDH2, ALOX5, AMN, ANXA3, ANXA4, APOL1, AQP5, ARAP2, ARFGEF3, ARHGAP26, ARHGEF10L, ARHGEF3, ARHGEF38, ARID5B, ARMC12, ARRDC1, ATP13A1, ATP1A1, ATP1B1, AUTS2, B4GALNT3, BACE2, BCAS1, BCKDHB, BCOR, BEND7, BICC1, C1RL, CA8, CADPS2, CAP2, CASK, CCDC125, CCDC24, CCDC6, CCL28, CCSER1, CD2AP, CD74, CEMIP2, CEP70, CFAP221, CFTR, CGN, CHKA, CHN2, CHRM3, CLDN2, CLEC16A, CLINT1, CMTM7, COBL, COL27A1, CP, CPA6, CRACR2B, CTDSPL, CTSE, CTSH, DAB2IP, DDAH1, DENND1B, DEPTOR, DGKH, DHRSX, DNAH11, DNAH5, DNAJB13, DTNB, DUSP16, DYNC2H1, EDAR, EDN1, EHF, ELF1, ELF3, ENOSF1, EPCAM, EPS8L3, EPSTI1, ERBB3, ERN2, FAAH2, FAM135A, FANK1, FAT1, FBLIM1, FBXL17, FGFR2, FGFR3, FGGY, FNIP2, FOXQ1, FREM2, GABRP, GALNT10, GANC, GDA, GLIS3, GMDS, GNAQ, GOLGA8B, GPR160, GPR39, GRK3, GSTK1, HLA-B, HLA-DPA1, HLA-DRA, HLA-DRB1, HLA-F, HOMER2, HSD17B2, HSP90AA1, HSPA1A, HSPA1B, IFI44L, IFNAR2, IGF1R, ITGB8, KCNK5, KCNQ1, KIAA1217, KIF26B, KRT19, KRTCAP3, LCN2, LDLRAD4, LINGO1, LLGL2, LPAR6, LRBA, LRP5, LRP6, LRRC1, LYN, MACC1, MAML3, MAP2K6, MAP3K10, MCF2L, MED29, MGLL, MGMT, MLLT3, MMP7, MOGAT1, MSLN, MTUS1, MUC4, MUC5B, MUC6, MUCL3, MX1, MYO6, MYOM1, NAALADL2, NCMAP, NCOA7, NEIL1, NFIA, NFIB, NKD1, NNMT, NPC1L1, NR3C2, NT5DC1, OCLN, OLFM4, PACSIN2, PAF1, PAK4, PALLD, PAPSS1, PARD3B, PARP14, PATJ, PCDH7, PCNX2, PDE4C, PDE9A, PDIA3, PDZK1IP1, PIGR, PIK3C2G, PILRB, PIP5K1B, PKDCC, PKHD1, PLA2G4A, PLCH1, PLD3, PLEKHB1, PLEKHS1, PLSCR1, PNN, PNPLA7, POU5F1, PPARGC1A, PPM1H, PPM1L, PPP1R9A, PRDM16, PROM1, PTPN6, PTPRK, RABGAP1, RAD51B, RALGAPA2, RAP1GAP, RAPGEF2, RAPGEF5, RASGEF1B, RASSF7, RAVER2, RBM47, RBPMS, REPS2, RERG, RNASE1, RNF144B, S100P, SAMD12, SAMD4B, SCD, SCTR, SEC16B, SEL1L3, SERPINA1, SFTA2, SGPP2, SH3RF2, SHANK2, SHROOM3, SIL1, SLC12A2, SLC19A3, SLC22A23, SLC25A25, SLC26A3, SLC26A9, SLC28A3, SLC3A1, SLC44A3, SLC44A4, SLC5A1, SLC67A1, SMYD3, SNTB1, SORBS1, SORL1, SPAG16, SPINK1, ST3GAL6, STK32B, STK38, STK39, STOX2, SUGP2, SUPT5H, SYNE2, SYT8, TCEA3, TESC, TFCP2L1, TGM2, THSD4, TM9SF3, TMC5, TMCO4, TMEM63A, TMPRSS2, TMPRSS3, TMPRSS4, TNRC18, TOM1L1, TOX3, TP53I13, TPM1, TRIM2, TRIM24, TRPV4, TSHZ2, TTC3, TXNIP, UBASH3B, UBE4B, UGT8, VPS13C, VSIG2, VTCN1, VWA8, WDR72, WFDC2, WWOX, XAF1, YAP1, ZFP36, ZFP36L2, ZKSCAN1, ZNF117, ZNF253, ZNF280D, ZNF608, ZNF66, ZNF737, ZNF780B
Column: can-25-1117_table_s3_suppst3.xlsx-3_ArchetypesGenes-Unnamed_13

Genes (52): ADAMTS6, ADGRL3, BICD1, CHN2, CHRM3, COBL, CPVL, CTDSPL, CYP3A5, EHF, EPB41L2, FAT1, FBXW8, FHIT, FOS, FOXP1, FRMD4B, FUT8, HIBCH, HMGN3, KIZ, LGR5, LPAR6, MAML2, MGST2, MUC5B, PBX1, PDE11A, PDE4B, PGAP1, PLAT, PTPRG, PTPRN2, REG4, SAMD12, SAMD5, SERPINB1, SLC12A2, SLC8A1, SNED1, SOX5, ST6GALNAC3, STXBP6, SUCO, SULT1C2, TACC1, TANC1, TAX1BP1, TESC, THBS2, TXNIP, UST
Column: can-25-1117_table_s3_suppst3.xlsx-3_ArchetypesGenes-Unnamed_14

Genes (373): ACTB, ACTG1, ACTN4, ADAM8, AGPAT1, AHNAK, AK1, ALDOA, ANP32B, ANXA2, ANXA5, ANXA6, AP2M1, AP2S1, APCDD1L, APH1A, APLP2, APRT, AQP1, ARFRP1, ARHGDIA, ARL4C, ARPC3, ARPC5L, ATP1A1, ATP5F1B, ATP5IF1, ATP5MC3, ATP5MG, ATP5MK, B2M, B4GALT2, BANF1, BCL7C, BCL9L, BOK, BOLA2B, BPNT2, BRI3, BRK1, BSG, BTBD2, CALU, CANX, CAP1, CAPNS1, CAV1, CAVIN1, CAVIN3, CCND1, CCNI, CCT3, CD276, CD55, CD59, CD63, CD81, CD82, CD99, CDK2AP1, CDV3, CENPB, CFL1, CHCHD2, CHMP1A, CHPF, CHTF8, CIB1, CKAP4, CLIC1, CLTB, CMTM6, COL18A1, COL6A1, COL6A2, COL9A3, COLGALT1, COMT, COPS9, COTL1, COX4I1, COX6B1, COX6C, COX7A2, COX7C, COXFA4, COXFA4L2, CST3, CSTB, CTSB, CTSL, CTSZ, CXXC5, CYBA, CYSTM1, DAD1, DAG1, DAP, DBI, DHFR, DKK3, DUSP4, DUSP6, DYNLL1, ECE1, ECH1, EDF1, EEF1D, EEF2, EFHD2, EHD2, EI24, EIF1, EIF2S2, EIF3K, EIF4A1, EIF4G1, EIF5A, ELOB, ELOC, EMP1, ERGIC3, FABP5, FBXW5, FKBP2, FKBP8, FKBP9, FLNA, FOXL1, FSCN1, FSTL1, FTL, FURIN, FXYD5, GABARAPL2, GADD45GIP1, GANAB, GAPDH, GNAI2, GNG5, GPAA1, GPC1, GRN, GSN, GSTP1, H3-3A, H3-3B, HDGF, HINT1, HLA-A, HLA-B, HLA-C, HLA-E, HMGA1, HNRNPK, HSP90AB1, HSP90B1, IFI27, IFI27L2, IFITM3, IGFBP2, ITGA3, ITM2B, JPT1, JTB, KARS1, KIAA2013, KRT19, LAMP1, LAMTOR5, LAPTM4A, LARP1, LDHA, LDHB, LGALS1, LGALS3, LGALS3BP, LMAN2, LMNA, LRPAP1, LSM4, LY6E, MAF1, MALL, MAN1B1, MANF, MARCKS, MAZ, MCRIP1, MELTF, MGAT1, MGAT4B, MKNK2, MMP28, MTDH, MYADM, MYDGF, MYL12A, MYL12B, MYL6, MYO1C, NBL1, NCSTN, NDUFAB1, NDUFAF3, NDUFB11, NDUFB2, NDUFB3, NDUFB4, NDUFC1, NDUFS5, NDUFS6, NDUFS8, NFE2L3, NFIC, NHERF2, NIBAN2, NOP10, NOP53, NPM1, NUCKS1, NUCLEOLIN, OST4, OSTC, P4HB, PABPC1, PARK7, PCGF2, PDCD5, PDIA3, PDIA4, PDIA6, PEBP1, PFKL, PFN1, PHC2, PHLDA1, PHLDA2, PKN1, PLD3, PLEC, PLIN3, PLOD1, PLOD3, PMP22, PODXL, POLR2I, POLR2L, POMP, PPIA, PPIB, PPIC, PPP1R14B, PPP2R1A, PRDX1, PRDX5, PRKCSH, PRNP, PRPF19, PRSS23, PSAP, PSMA7, PSMB1, PSMB3, PSMB5, PSMB6, PSMD8, PSME1, PTHLH, PTMS, PTPA, PUF60, RAN, RBX1, RECQL, REXO2, RNF7, ROMO1, RPN1, RPN2, RRAS, S100A10, S100A11, S100A16, S100A2, S100A4, S100A6, SAMD1, SAP18, SARAF, SDC4, SDCBP, SDF4, SEC61A1, SEC61B, SEC61G, SEC62, SERF2, SERINC1, SERINC3, SERPINE2, SERPINH1, SEZ6L2, SH2B3, SH3BGRL3, SHISA5, SIGIRR, SKP1, SLC16A3, SLC1A5, SLC20A1, SLC25A6, SLC2A1, SLC2A4RG, SLC52A2, SNRPB, SNRPD3, SNRPF, SNRPG, SOD1, SOD3, SPCS1, SPRY4, SRP14, SSNA1, SSR4, SUN2, SURF4, TAGLN2, TALDO1, TAPBP, TBCA, TGFB1, TGOLN2, TIMP2, TMA7, TMED10, TMEM109, TMEM158, TMEM258, TMEM59, TMSB10, TMSB4X, TNFRSF12A, TOMM20, TOMM7, TPD52L2, TPI1, TPM3, TRMT112, TSKU, TSPO, TUBB, TXN, TXNDC17, UBE2M, UBL5, UBXN1, UQCR10, UQCRH, UQCRQ, VASP, VAT1, VIM, VPS35, YWHAB, YWHAG, YWHAH, ZBTB7A, ZDHHC12, ZFP36L1, ZNF358, ZNF703
Column: can-25-1117_table_s3_suppst3.xlsx-3_ArchetypesGenes-Unnamed_15

Genes (35): ANGPTL4, BIRC7, BSG, C7, CDH11, CEBPD, CHN2, COL1A2, COL9A3, CPVL, CTNNB1, CTSB, IER2, IER3, IFITM2, IFITM3, ITGA10, JUNB, MAGI2, MORC4, NBEA, NCOA7, NHS, PCDH7, PECAM1, PLAT, PPP1R10, PTPRG, RSRP1, SERTAD1, SNCG, SOX5, SRSF10, TIMP3, TSC22D1
Column: can-25-1117_table_s3_suppst3.xlsx-3_ArchetypesGenes-Unnamed_16

Genes (430): ACACA, ACADVL, ACAP2, ACTB, ACYP1, ADK, ADRA1B, AGAP1, AKAP13, AKT3, ANAPC5, ANKRD11, ANKRD20A1, ANLN, APOLD1, ARHGAP10, ARHGAP11B, ARHGAP22, ARHGAP33, ARHGEF28, ARHGEF7, ARL16, ASAP1, ASAP2, ASH1L, ASPM, ATAD2, ATAD5, ATF7IP, ATP5ME, ATP8B3, AUP1, AURKA, AURKB, BABAM2, BAZ1B, BCAR1, BCAR3, BCL2L1, BICD1, BIRC2, BIRC3, BIRC5, BORA, BRCA1, BRCA2, BRD8, BRIP1, BST2, BUB1, BUB3, CAMK1D, CAMK2N1, CAMKMT, CARD11, CCAR1, CCDC171, CCDC18, CCDC6, CCDC88A, CCNB1, CCNB2, CCNF, CCNG2, CDC25B, CDC25C, CDCA2, CDCA3, CDK1, CDK13, CDK14, CDK19, CDK5RAP3, CDK6, CDR2, CELF1, CENPA, CENPC, CENPE, CENPF, CENPP, CENPT, CEP192, CEP44, CEP70, CEP89, CHD2, CHD6, CHD9, CHEK1, CHST11, CIP2A, CIT, CKAP2, CKAP2L, CKAP5, CKS2, CLASP1, CLK1, CMIP, CNTLN, CNTNAP3B, CNTRL, COL4A2, COP1, CTBP2, CTNND1, CUX1, DBF4, DBF4B, DCAF7, DCXR, DDAH1, DDB2, DDIT4, DDX17, DDX39A, DDX5, DEPDC1B, DERA, DIAPH2, DIAPH3, DNASE1, DOCK1, ECT2, EFNA5, EHF, EHMT1, EIF4A2, EIF4G3, EML4, EPB41L4A, EPS8L2, ERICH1, EWSR1, EXOC1, EZH2, FAF1, FAM111A, FAM222B, FANCA, FANCC, FANCI, FERMT1, FGD4, FLOT1, FNDC3B, FRMD5, G2E3, GAS2L3, GBF1, GDI1, GINS1, GLIS3, GPBP1L1, GPD2, GPHN, GPR39, GPSM2, GRHL2, GRK2, GSK3B, GTF2IRD1, GTPBP2, GTSE1, H1-0, H1-10, H2AJ, H2AZ2, H2BC11, HAT1, HELLS, HERC1, HIVEP3, HJURP, HLA-F, HMGA2, HMGB1, HMGB2, HMMR, HNRNPA3, HNRNPD, HNRNPDL, HNRNPH1, HNRNPH3, HOXB7, HP1BP3, HPS4, HSP90AA1, HSPA1B, HSPB1, HUWE1, ID1, IGF1R, IGF2, IMMP2L, INO80D, IPO9, IQGAP3, IRS2, IST1, ITGB1, ITGB4, ITPK1, ITPR3, JAG1, JAZF1, KATNAL1, KBTBD2, KCP, KIF11, KIF13B, KIF14, KIF18A, KIF18B, KIF20B, KIF22, KIF2C, KLF6, KLF7, KLHL23, KNL1, KNTC1, LARP7, LCORL, LENG8, LIG1, LINGO1, LLGL2, LRBA, LRRFIP1, LUC7L3, MAD1L1, MAL2, MAP2K1, MAP3K14, MAP7, MBOAT7, MCM8, MEF2A, MGAT5, MGMT, MICAL2, MITD1, MKI67, MKLN1, MLLT10, MMS22L, MPRIP, MROH6, MSH2, MTHFD1L, MTHFD2L, MUS81, MXD3, MYEF2, MYL12A, MYO10, MYO19, MYO1D, MYO3A, MZT1, N4BP2L2, NASP, NAV2, NBEAL2, NCEH1, NDC80, NDE1, NDUFAF6, NEK11, NINL, NLN, NOS1AP, NPIPA1, NPNT, NRBP2, NSD3, NT5E, NUF2, NUP153, NUP160, NUP210, OSBPL1A, PACS1, PACSIN2, PAF1, PATJ, PDLIM7, PGM2L1, PHACTR2, PIK3CA, PILRB, PKP4, PLEKHA2, PLEKHG4, PLK1, PLXNB2, PMS1, POLA1, POLA2, POLD3, POU5F1, PPP1R13L, PPP5C, PRAG1, PRC1, PRIM2, PRKDC, PSMD11, PSMG2, PSMG3, PSRC1, PTK2, PTPN11, PTTG1, R3HDM1, RACGAP1, RAD21, RAD51AP1, RAD54L, RALGAPA2, RANGAP1, RASA1, RASGEF1B, RB1, RBM47, RBMS1, RBMS2, RBPMS, RCCD1, REEP3, REPS2, REV3L, RFC3, RFWD3, RGS3, RIC1, RIMKLB, RIMS2, ROCK2, RPN2, SACK1D, SAMD12, SANBR, SCFD2, SCLT1, SEMA3C, SEPTIN9, SGO1, SGO2, SGPP2, SH2D4A, SHANK2, SIK3, SIPA1L3, SKIL, SLC25A37, SLC25A43, SLC26A3, SLC29A1, SLC2A4RG, SLC39A11, SLC75A1, SLCO3A1, SMAD5, SMC4, SMYD3, SNRPA, SORCS2, SPIDR, SPSB3, SRGAP1, SRPK2, SRSF2, SRSF6, SSH1, SSH2, STOX2, SYNE2, SYT8, TAF15, TAF4, TBC1D22A, TBCD, TBL1XR1, TCF12, TGIF1, THADA, TINAGL1, TMEM123, TNNI2, TNS3, TNS4, TOP2A, TP53I13, TPX2, TRA2A, TRAPPC9, TRIM47, TRIM56, TRIO, TROAP, TTK, TUBB4B, UBA2, UBALD2, UBC, UBE2C, UGT2B7, UQCRC2, USP39, VAV2, VKORC1L1, VMP1, WDR54, WDR62, WEE1, WWC2, WWP1, ZDHHC14, ZFHX3, ZFP36, ZFPM2, ZGRF1, ZHX2, ZNF260, ZNF292, ZNF331, ZNF680
Column: can-25-1117_table_s3_suppst3.xlsx-3_ArchetypesGenes-Unnamed_17

Paper: PMC13044532 (part 2 of 2)
